Paper: PMC9073733
Gene lists read by software from the paper's tables and supplementary files (Rummagene). Names were converted to human gene symbols, whatever the organism studied; row order is not kept.

Column: mmc2.xlsx-PolII_Diff_annotated-symbol
Caption: Supplementary Table 1
Genes (86): AMACR ANGPTL4 APH1B ARHGAP27 ARHGDIA ASCL2 C1orf159 CACFD1 CCDC117 CCDC170 CCDC18 CCL28 CDC34 CDK5RAP3 CELSR2 CHAC1 CHID1 CIROZ CLDN9 CMIP CMYA5 CSNK1G2 DGKZ DRD4 DUS1L ENGASE ENTPD8 FDX1 FGF20 GCC2 GDF11 GGH GMEB2 GPR27 GZMB HIVEP1 IFITM5 INPP5A KDM4B KIAA1549 KLHL41 KMT2B LEF1 LTBP2 LURAP1 MCOLN3 METRNL NANOS1 NAPG NCBP2AS2 NHERF4 NPEPL1 NPTXR P4HA2 PCP4 PCSK5 PFAS PIGK PKDCC PTPN22 RASEF RBM38 SEC14L5 SHARPIN SLAMF6 SLC45A2 SLC45A4 SRPK1 SYT7 SYVN1 TEAD4 THEM4 THUMPD2 TMEM128 TRIM11 TRPM6 TSPAN13 TSTD3P TTL TTYH3 TYW3 UQCC5 USP14 WFS1 XCR1 ZNRF1

Column: mmc2.xlsx-H3K27_Diff_annotated-symbol
Caption: Supplementary Table 1
Genes (1764): AADACL3 AAK1 ABCA4 ABCB11 ABCC1 ABCC2 ABHD12B ABHD3 ABHD6 ABLIM1 ABR ABTB1 ABTB2 ACAA2 ACBD4 ACER2 ACER3 ACSL1 ACSL3 ACSM1 ACSM2B ACSS1 ACTN4 ACVR1B ADAM32 ADARB2 ADCY1 ADCY7 ADD1 ADD3 ADGRA1 ADGRF1 ADGRF3 ADGRF5 ADGRG2 ADGRG6 ADORA2B ADRA2C ADRB2 ADSL AFAP1 AFAP1L1 AFAP1L2 AFF1 AGFG1 AGO2 AGPAT2 AHCYL1 AHDC1 AHNAK2 AHSG AKAP6 AKAP8L AKIRIN1 AKNAD1 AKR1B10 AKR1B15 AKR1E2 AKTIP ALAS1 ALCAM ALDH1B1 ALDH1L2 ALDH2 ALDH3B1 ALOX5AP AMACR AMOTL1 AMZ1 ANGPT4 ANKMY2 ANKRD22 ANKRD60 ANKS4B ANO7 ANTXR1 ANXA1 ANXA3 ANXA5 AOAH AP1S3 APBB2 APCDD1 APEH APLF APPL2 ARB2A AREG ARFGEF3 ARHGAP17 ARHGAP18 ARHGAP24 ARHGAP27 ARHGAP32 ARHGAP8 ARHGDIB ARHGEF10L ARHGEF18 ARHGEF28 ARHGEF37 ARID5B ARK2C ARK2N ARL14 ARL4C ARL5A ARL6IP6 ARMC9 ARPC2 ARRB1 ARRDC4 ARSB ARSI ART1 ASB4 ASCC3 ASCL2 ASIC5 ASPG ASPRV1 ASS1 ASXL1 ATAD1 ATF7IP2 ATL1 ATL2 ATOH8 ATP12A ATP1A2 ATP1A4 ATP1B1 ATP2A2 ATP2B2 ATP2B4 ATXN2 AUTS2 AXIN2 B3GALT2 B3GNT3 B3GNT6 B3GNT7 B4GALT6 BAIAP2 BATF BCAS1 BCAS4 BCL10 BCL11A BCL2L14 BCL2L15 BCR BDH1 BICC1 BIN1 BIN2 BIN3 BLOC1S4 BLOC1S5 BMAL1 BMAL2 BMERB1 BMP5 BMP6 BMP7 BMP8A BMPER BMPR1B BPIFB1 BPNT2 BRD4 BRF1 BRIP1 BTBD16 BTBD6 BZW1 C11orf86 C12orf42 C12orf43 C12orf75 C1GALT1 C1QTNF3 C1S C1orf116 C1orf141 C1orf159 C1orf198 C22orf31 C2CD2 C2orf69 C2orf72 C5orf15 C5orf24 C6orf132 C6orf141 C9orf152 C9orf57 CAB39L CABLES1 CABYR CACNA1H CACNA1I CACNB2 CACUL1 CADM1 CALHM4 CALM2 CALML5 CAMK2A CAMK2N1 CAMSAP2 CANT1 CAPG CAPN2 CAPN5 CAPN8 CAPN9 CAPRIN1 CAPZA2 CAPZB CARD10 CARD6 CASD1 CASQ2 CASS4 CASZ1 CATSPER3 CAVIN1 CBLB CBLC CBLIF CBLN4 CC2D2A CCDC107 CCDC117 CCDC124 CCDC13 CCDC152 CCDC170 CCDC179 CCDC180 CCDC185 CCDC190 CCDC34 CCDC80 CCDC97 CCKAR CCL28 CCN6 CCND1 CCNH CCNYL1 CCR1 CCR3 CCSAP CCSER1 CD101 CD177 CD24 CD274 CD276 CD28 CD84 CD99 CDC14B CDC27 CDC42BPA CDC42EP3 CDC42EP4 CDCP1 CDH13 CDH4 CDK13 CDK18 CDK19 CDK20 CDK3 CDK5RAP3 CDKL1 CDKL4 CDKN3 CDRT4 CEACAM16 CEACAM6 CEACAM7 CEBPG CECR2 CERK CFAP161 CFAP300 CFAP54 CGGBP1 CGN CGNL1 CHAC1 CHADL CHGA CHKA CHORDC1 CHP1 CHRNA1 CHST11 CHST3 CIB3 CIMAP2 CIMIP1 CIROZ CIT CITED2 CLASP1 CLCC1 CLCN3 CLDN16 CLDN18 CLDN23 CLDN4 CLEC19A CLEC3B CLIC4 CLIC5 CLIC6 CLK4 CLOCK CLSTN2 CLTB CLVS2 CMBL CMSS1 CNGA1 CNIH4 CNNM1 CNOT6L CNOT7 CNR2 COA5 COBL COG1 COL13A1 COL16A1 COLEC12 COMMD3 COMMD7 COP1 COQ6 COX20 CPA5 CPA6 CPN2 CPXM2 CRACR2B CRADD CRAT CRB1 CREB3L3 CRHBP CRISP1 CRISPLD2 CRLF2 CRPPA CRYAA CRYBA1 CRYBG2 CRYZL1 CSF1 CSRNP1 CST5 CSTPP1 CTDSPL CTHRC1 CTNNA2 CTNNB1 CTSB CUX1 CXCL17 CXCR4 CYP1B1 CYP24A1 CYP27C1 CYP2B6 CYP4A11 CYP4F12 CYREN CYRIB CYSLTR1 CYTH3 CYTL1 DAB1 DACT1 DAPK1 DAPK2 DAZL DCAF1 DCHS2 DCT DCUN1D3 DDB2 DDC DDIAS DDX28 DDX31 DDX47 DEGS2 DEK DENND1A DEPDC7 DERL3 DFFA DHX15 DIMT1 DIP2B DIPK1A DIPK2A DIS3L DIS3L2 DISC1 DKK1 DLG1 DMAC1 DMXL1 DNAH11 DNAH14 DNAH5 DNAH6 DNAH7 DNAH9 DNAJB13 DNASE1 DNASE2B DNMBP DNTTIP1 DNTTIP2 DOCK4 DPEP1 DPH5 DPYSL3 DSC1 DSCAML1 DSN1 DTNBP1 DUSP10 DUSP14 DUSP29 DUSP8 DVL1 DYNLT5 DYSF EDAR EDARADD EDDM3B EDN1 EDN3 EFCAB10 EFNA5 EFR3B EHD1 EHD4 EHF EIF2A EIF2AK3 EIF5A2 ELAPOR2 ELF3 ELF5 ELK3 ELOVL3 ELP6 EMP1 ENKUR ENPP7 ENTPD8 ENTREP2 EPAS1 EPB41 EPB41L2 EPC2 EPG5 EPHB3 EPHB6 EPYC ERBB3 ERG ERLN ERMP1 ERP27 ESD ESPNL ESYT2 ETFA ETS1 ETS2 ETV3 ETV4 ETV5 ETV6 EVA1A EXOC1 EXPH5 EXT2 F2RL1 F3 FA2H FADS1 FADS2 FAM107A FAM124B FAM13A FAM163B FAM171A1 FAM171B FAM184A FAM187B FAM219A FAM222A FAM3D FAM47B FAM47E FANCC FAR1 FAXDC2 FBXL2 FBXO30 FBXO32 FBXO9 FDX1 FDXR FECH FERD3L FERMT1 FFAR4 FGF20 FGF3 FGFBP1 FGFR2 FHAD1 FHDC1 FHL2 FHOD3 FLNB FLT1 FMN1 FMNL2 FNBP1 FNDC3B FNIP2 FOXA1 FOXC2 FOXD2 FOXN1 FOXQ1 FRMD3 FRMD5 FSCN1 FSHB FUBP1 FUT4 FXYD1 FXYD3 FYB2 FYN FZD5 FZD9 GAD2 GALNT2 GALNT3 GALNT8 GAP43 GARIN2 GARRE1 GAS7 GATAD2A GCNT1 GCNT3 GDF10 GDI2 GEN1 GFPT1 GFPT2 GFRA1 GGH GJA3 GKN1 GLB1L2 GLCE GLI3 GLIPR1L1 GLYATL3 GLYCTK GNA13 GNA14 GNAQ GNAT3 GNB1 GNE GNRH1 GPA33 GPATCH11 GPCPD1 GPD1L GPD2 GPIHBP1 GPR143 GPR155 GPR171 GPR22 GPR26 GPR37L1 GPR4 GPR55 GPR78 GPR83 GPR87 GPRC5A GPRC6A GPRIN2 GPRIN3 GPX3 GRAMD2B GRAMD4 GRB10 GRB7 GRHL3 GRIK4 GRIN2B GSC2 GSG1 GSS GSTA4 GSTP1 GTF2IRD1 GTF3A GTF3C6 GUCA1B GUCA2A GUCY1A1 GUCY1A2 GUSB GXYLT2 GZMB GZMM H1-4 HAAO HABP4 HADH HADHB HAS3 HAVCR1 HDDC2 HEATR4 HECA HERC5 HERPUD1 HES5 HEXB HHIPL1 HIVEP3 HKDC1 HMCN1 HMGB1 HMGCL HMHB1 HNMT HNRNPC HOMER2 HOOK3 HOXC6 HPDL HR HRH1 HS6ST1 HSD17B3 HSD17B4 HSD3B2 HSPA8 HSPBAP1 HTATIP2 HTR1D HTR3B HTR6 HYAL4 ICOS ID1 ID3 IER5 IFFO2 IFIT2 IFIT3 IFITM5 IFNGR1 IFT70A IFT80 IGF1 IGFBP4 IGLON5 IGSF9 IKBKE IL10 IL12A IL13 IL16 IL17C IL1A IL1R1 IL1R2 IL2 IL21 IL26 IL33 ILDR2 ILRUN IMP4 INF2 INHBA INHBB INPP1 INPP4A INPP5A INPP5D INPPL1 INSIG1 INSIG2 INTS3 INTS8 IP6K2 IPCEF1 IQGAP1 IRAG1 IRF1 IRS1 ITGA1 ITGA11 ITGA9 ITGB6 ITGBL1 ITIH2 ITPA IZUMO1R JCHAIN JDP2 JRK KANK1 KAT6B KAZALD1 KAZN KCNB1 KCNJ1 KCNJ9 KCNK17 KCNK5 KCNMA1 KCNMB2 KCNN2 KCP KCTD16 KCTD18 KDM2A KDM4A KEL KIAA0232 KIAA1549 KIAA1671 KIAA1755 KIAA2012 KIF13A KIF21A KIF26B KIF2A KIF3C KIFC3 KLF12 KLF9 KLHDC2 KLHDC7A KLHL31 KLHL35 KLK13 KLK14 KLK15 KLK2 KLRG1 KPNA7 KRABD1 KRAS KRT13 KRT31 KRT7 KRT72 KRT74 KRT80 KRT85 KRTAP3-2 KRTAP3-3 KRTAP9-1 KTI12 LACTBL1 LAG3 LALBA LAMA2 LAMA4 LAMA5 LAMTOR4 LANCL2 LARS2 LBH LDHB LEF1 LGALS4 LGR5 LHFPL2 LHFPL7 LIMCH1 LIMD1 LINGO1 LIPC LITAFD LMTK2 LOC389831 LONP2 LOXL2 LRCH1 LRRC17 LRRC2 LRRC31 LRRC36 LRRC39 LRRC45 LRRC58 LRRC61 LRRC69 LTA4H LTBP1 LTBP2 LTBP4 LYPD1 LYSMD3 LYZL1 MAB21L3 MACROH2A2 MAFB MAFK MAGI3 MAGOHB MALRD1 MAN1A1 MAP1B MAP1LC3B MAP3K14 MAP3K15 MAP3K19 MAP3K20 MAP3K21 MAP4K3 MAPK14 MAPRE3 MARF1 MAT2A MATN4 MB21D2 MBIP MBL2 MBNL3 MBOAT1 MCCC2 MCHR1 MCM5 MCOLN3 MCPH1 MCRS1 MCUB MDFI MDGA1 MDH1 ME3 MEAK7 MECP2 MED11 MED18 MED28 MEF2C MEGF9 MEOX1 MERTK METAP1D METAP2 METTL18 MFHAS1 MFSD2B MGAT3 MGLL MGMT MINAR2 MIOS MITF MIX23 MKRN1 MLEC MLIP MLKL MLLT3 MLXIP MMD MME MMP1 MMP2 MMP28 MMS22L MND1 MOK MOSPD2 MPC1L MPP4 MPP7 MRO MRPL13 MRPL36 MRPL48 MRPS10 MRPS18A MRPS25 MRPS6 MRPS9 MRTO4 MS4A7 MSRB3 MSTN MSX2 MT4 MTERF1 MTERF4 MTHFR MTM1 MTMR7 MTNR1A MUC13 MUC2 MUC4 MUC5AC MVB12B MX2 MYBPC1 MYBPH MYCBP2 MYEOV MYH7B MYH9 MYL4 MYL9 MYMK MYO15B MYO16 MYO18A MYO18B MYO1B MYO3B MYO5B MYO5C MYO7A MYOC MYOF MYOZ3 MYT1 MYZAP NAA20 NAA30 NAA35 NAALADL2 NABP1 NADK NANS NAV2 NCAPH NCDN NCK2 NDUFA12 NDUFAF5 NEB NEBL NECTIN4 NEDD9 NEK7 NELL1 NEMP2 NEURL1 NEURL3 NGF NHERF1 NINL NIPA2 NIPAL2 NIT2 NKD1 NKIRAS1 NLRP8 NLRX1 NMU NNAT NOC3L NODAL NOP16 NOS2 NOX3 NR0B1 NR2C2 NR2E3 NR2F6 NR6A1 NRDC NRG3 NRGN NRP1 NRP2 NSL1 NSMAF NSMF NSRP1 NSUN7 NT5DC4 NTM NTMT1 NUDT1 NUDT15 NUDT16L1 NUDT18 NUFIP1 NYAP2 OAF OAS1 OAS3 OASL OCIAD1 ODAM OGFOD2 OIT3 OLFML1 OLFML2A OPN3 OPN4 OPRD1 OPTC OR2A5 OR52K1 OR5AU1 OR5B21 OR7G3 OSBP2 OSBPL3 OSBPL6 OSGIN1 OTUD1 OTUD7B OTULINL OVGP1 OXGR1 P2RY10 P3R3URF-PIK3R3 PABPC1 PACRGL PAEP PAG1 PAGE1 PAGE4 PAK1 PAK2 PANK3 PANX1 PAPSS1 PAQR5 PARD3 PARD3B PARD6B PARM1 PARP12 PARVA PATJ PATL2 PAX7 PAX8 PBOV1 PCBD1 PCDH1 PCED1B PCK1 PCM1 PCMTD2 PCNP PCP4 PCSK5 PDE1A PDE8A PDGFB PDHX PDIK1L PDK1 PDLIM1 PDP1 PDZD8 PEX26 PGBD2 PGD PGF PHETA1 PHF19 PHLDB2 PIAS1 PIGC PIGH PIK3C3 PIK3R4 PIM1 PIM3 PITPNM3 PIWIL2 PIWIL4 PKDCC PKP1 PLA2G2E PLA2G4A PLAAT2 PLBD1 PLCB4 PLCE1 PLCH1 PLCL1 PLCXD3 PLEKHD1 PLEKHF2 PLEKHG3 PLEKHG7 PLEKHH1 PLEKHM1 PLIN2 PLLP PLPP6 PLXNA2 PMAIP1 PNLIPRP2 PNPLA1 PNRC1 POLB POLR1D POLR1G POLR2M POMGNT2 POU2F2 PPARD PPIF PPM1L PPP1R15B PPP1R3C PPP1R9A PPP2R2B PPP3R2 PPP6R2 PRAG1 PRB4 PRCP PRDM1 PREX1 PRF1 PRIM2 PRKAA2 PRKAG1 PRKCD PRKCH PRL PRLHR PRMT2 PROB1 PROK1 PROM1 PRORP PROSER1 PROSER2 PRPF4 PRPH2 PRR15L PRR23E PRR5-ARHGAP8 PRRX2 PRSS23 PRUNE2 PSAPL1 PSEN2 PSG11 PSMB1 PSMB7 PSMD1 PTAFR PTCD3 PTCH1 PTCHD4 PTGER2 PTGIS PTHLH PTK2 PTK2B PTMS PTPA PTPN1 PTPN23 PTPN3 PTPRG PTPRM PTPRN2 PTPRU PTTG2 PUS7 PYROXD2 QPCT QRFPR QSOX1 QSOX2 RAB11FIP1 RAB23 RAB27B RAB3C RABEP1 RAC1 RAD51B RAD52 RAD9A RAI1 RALGPS1 RANBP10 RANBP3 RAP1GAP RAP2C RAPGEF5 RAPGEFL1 RARS2 RASGRP3 RASSF10 RASSF8 RBBP4 RBBP8 RBM15 RBM27 RBM47 RBP4 RBPJ RDH13 RDX REG4 RELL1 RELN REP15 RETNLB RFK RFTN2 RGS10 RGS8 RGS9 RHBDD2 RHEB RHOD RHOH RHOV RIC1 RICTOR RILP RIN2 RMND5A RNF103 RNF13 RNF157 RNF170 RNF185 RNF19B RNF213 RNF216 RNF220 RNF223 RNF34 RNGTT ROCK1 ROPN1L ROR2 RPA3 RPE RPEL1 RPGRIP1L RPIA RPRD2 RPS14 RREB1 RRM1 RSBN1L RSPO3 RSU1 RTKN RTKN2 RTN4 RTP3 RUNDC3B RXRA RYBP S100Z S1PR5 SACK1C SACM1L SAE1 SAMD11 SAMD13 SAMD3 SAMD4A SARS1 SBDS SBSN SCARB1 SCD SCEL SCGN SCHIP1 SCIMP SCIN SCMH1 SCN11A SCNN1B SCNN1G SCOC SCYL3 SDC1 SDR16C5 SDR9C7 SEC14L5 SEC23IP SEC31B SECISBP2 SECTM1 SEL1L SELENON SELENOW SELPLG SEMA3A SEMA3C SEMA4B SEMA4D SEMA5B SEMA6A SEPHS1 SEPSECS SEPTIN4 SERINC2 SERINC5 SERPINB5 SERPIND1 SERPINE1 SERPINE2 SESN3 SFMBT2 SFRP2 SFRP4 SFRP5 SGIP1 SGK2 SGPL1 SH2B3 SH2D4A SH3BGRL2 SH3D19 SH3GL3 SH3PXD2A SH3PXD2B SH3TC1 SHD SHISA8 SHOX2 SHTN1 SIDT1 SIGLEC15 SIK2 SIN3B SIPA1L1 SIPA1L2 SIRT6 SIX1 SKAP1 SKI SLAIN2 SLAMF6 SLC10A7 SLC12A7 SLC15A1 SLC16A1 SLC16A11 SLC16A4 SLC16A9 SLC17A5 SLC17A9 SLC19A3 SLC1A1 SLC22A11 SLC22A23 SLC23A2 SLC24A4 SLC25A20 SLC25A33 SLC25A36 SLC25A37 SLC25A4 SLC25A51 SLC28A2 SLC28A3 SLC29A3 SLC2A10 SLC2A7 SLC2A8 SLC35D4 SLC36A2 SLC37A1 SLC38A8 SLC39A12 SLC44A1 SLC44A3 SLC45A3 SLC46A2 SLC51A SLC51B SLC52A3 SLC5A11 SLC6A1 SLC6A12 SLC6A2 SLC6A20 SLC6A4 SLC6A6 SLC6A7 SLC7A11 SLC7A13 SLC7A5 SLC7A9 SLC8A1 SLC9A1 SLC9D1 SLCO2A1 SLN SLX4IP SMAD2 SMAD4 SMAGP SMCO2 SMG7 SMG9 SMIM18 SMIM22 SMNDC1 SMOX SMPD3 SMURF1 SMURF2 SMYD2 SNAI1 SNCAIP SNTB1 SNTN SNX10 SNX18 SNX2 SNX30 SOAT2 SOCS2 SOCS5 SORBS1 SORCS1 SOX13 SOX6 SOX9 SP1 SP140 SP8 SPACA3 SPAG4 SPATA12 SPATA13 SPATA24 SPATA46 SPATS2L SPC24 SPDEF SPHK1 SPINK14 SPINK8 SPMIP3 SPOCK1 SPON1 SPOPL SPOUT1 SPRY1 SPRY2 SPRY4 SPSB1 SPTAN1 SPTB SPTBN1 SRPK1 SRSF10 SRSF5 SSBP3 ST18 STAM STAMBPL1 STAP2 STARD3NL STAU1 STC1 STK32B STK38L STOM STPG4 STRN STX19 STYX STYXL2 SUCLG2 SULT1C4 SULT2B1 SUN2 SUPT4H1 SUSD4 SVIL SYBU SYK SYNC SYNDIG1L SYNE3 SYNPR SYT12 SYT13 SYT17 SYTL2 SYTL4 TAB3 TACC2 TACR2 TADA2B TAFA1 TAL1 TALDO1 TBC1D23 TBC1D30 TBCA TBL1XR1 TBPL1 TBXAS1 TCAIM TCEA3 TCERG1L TCF12 TCF7L2 TCIRG1 TCL1A TCOF1 TCP11 TDO2 TECTA TENT4B TENT5B TENT5C TERF2 TEX10 TEX101 TEX19 TEX44 TEX46 TF TFB1M TFCP2L1 TFF1 TFF3 TG TGFA TGFB2 TGFBI THOP1 TIFAB TIGD1 TINAGL1 TLE1 TLN2 TM4SF18 TMBIM1 TMCO1 TMCO5A TMEM106B TMEM120A TMEM123 TMEM135 TMEM156 TMEM160 TMEM167A TMEM177 TMEM178A TMEM181 TMEM200A TMEM238L TMEM244 TMEM245 TMEM252 TMEM37 TMEM41B TMEM45B TMEM61 TMEM89 TMEM94 TMPRSS13 TMPRSS2 TMPRSS3 TMPRSS4 TMPRSS5 TMTC1 TNC TNFAIP3 TNFAIP8 TNFRSF10C TNFRSF10D TNFRSF11B TNFRSF19 TNFRSF1B TNFRSF21 TNFSF11 TNNI3K TNS3 TOPAZ1 TOX2 TOX3 TP53I11 TP63 TPCN2 TPK1 TPM1 TPX2 TRAF5 TRAF6 TRAM2 TRAPPC14 TRAPPC9 TRIB1 TRIM13 TRIM2 TRIM31 TRIM34 TRIM35 TRIM71 TRMU TRNP1 TRPA1 TRPM3 TRPM4 TSC22D2 TSHZ2 TSNARE1 TSPAN11 TSPAN12 TSPAN13 TSPAN15 TSPAN5 TSPEAR TSPYL6 TTC13 TTC19 TTC23L TTC36 TTLL6 TUT1 TWIST2 TWSG1 TXN UBAP1 UBASH3A UBASH3B UBE2D4 UBE2J1 UBE2T UBE2V2 UBL3 UBR4 UCP3 UGCG UGDH UGT2B15 UGT8 UNC13B UNC5A UNC5CL UPK1B UPP1 UQCC1 UQCR10 USH2A USP14 USP3 UST UTP14A UTP15 UTRN VAMP5 VANGL2 VAPB VASP VAT1L VAX2 VCAN VDAC2 VDR VGF VGLL4 VILL VMP1 VOPP1 VPS25 VPS29 VPS35L VPS37C VPS54 VSIG1 VSIR VSNL1 VSTM2L VSTM5 VWA7 WASHC3 WASHC5 WDFY1 WDPCP WDR37 WDR59 WEE1 WFS1 WHAMM XBP1 XCR1 XKR4 YAP1 YKT6 ZBED2 ZBED8 ZBP1 ZBTB12 ZBTB17 ZBTB2 ZBTB25 ZBTB43 ZC3H11B ZC3H3 ZCCHC14 ZDHHC20 ZFHX3 ZMAT3 ZMIZ1 ZNF121 ZNF366 ZNF397 ZNF507 ZNF517 ZNF518B ZNF557 ZNF574 ZNF675 ZNF774 ZNF782 ZNF92 ZNRF2 ZNRF3 ZNRF4 ZPLD1 ZRANB3

Column: mmc4.xlsx-Taqman_Primer_Probes-Target
Caption: Supplementary Table 3
Genes (5): FOXJ3 GAPDH GUCA2A GUCA2B HIVEP3

Column: mmc3.xlsx-1289_Common_DE_Genes_logFC-Unnamed_0
Caption: Supplementary Table 2
Genes (1259): AAAS ABCA7 ABCC3 ABHD14B ABHD17C ABHD4 ABI1 ABRAXAS2 ACAP2 ACAP3 ACBD3 ACER2 ACER3 ACO2 ACOX1 ACSF2 ACSL1 ACSL3 ACTG1 ACTN4 ACTR1A ADAM15 ADGRG6 ADSL AFDN AFF4 AFTPH AGFG2 AGPAT4 AGR2 AGRN AHCY AHNAK AHNAK2 AIMP2 AK3 AKR1B10 AKR1C1 AKR1C2 ALAS1 ALDH1B1 ALDH3B1 ANAPC7 ANO1 ANP32A ANP32B ANXA11 ANXA2 AP3D1 AP3S1 APLN APLP2 APOL1 APOL6 ARC ARCN1 ARF6 ARFGAP3 ARFGEF2 ARHGAP26 ARHGAP29 ARHGAP42 ARHGDIA ARHGEF18 ARHGEF37 ARID5B ARL14 ARL2 ARMCX3 ARPC3 ARRDC4 ASAH1 ASAP3 ASCL2 ASF1B ASL ASNS ASNSD1 ASRGL1 ATG12 ATG4A ATG9A ATIC ATOSB ATP2A3 ATP5MC2 ATP6AP1 ATP6V1A ATP6V1D ATP7A ATPAF1 AURKB AVPI1 AXIN2 B3GALT4 B3GNT3 B4GALNT3 B4GALT5 BAIAP2L1 BAK1 BANF1 BAP1 BCAR1 BCAS1 BCL10 BCL11B BCL3 BCL7C BCL9L BICDL2 BLCAP BLMH BLVRB BMP1 BMP4 BOD1 BRAT1 BRD10 BRD7 BRI3 BRME1 BTF3 BTF3L4 C11orf24 C11orf86 C17orf75 C1orf116 C1orf198 C6orf62 C6orf89 CA13 CAB39 CACNB3 CAD CALU CAP1 CAPG CAPN1 CAPN2 CAPN5 CAPN8 CAPN9 CAPZA1 CARD19 CASP10 CASP7 CASZ1 CAVIN1 CBLC CBX1 CBX2 CBX3 CBX4 CCAR2 CCDC34 CCDC68 CCDC77 CCDC9B CCNB1IP1 CCNB2 CCND3 CCNYL1 CCT7 CD151 CD164 CD2AP CD44 CD55 CD63 CD81 CD82 CDA CDC25C CDC42 CDC42BPA CDC42BPB CDC42BPG CDC42EP4 CDCA5 CDCA7 CDCA7L CDCA8 CDK4 CDK5R1 CDK5RAP2 CDK6 CDKN1A CDKN2B CDKN3 CEACAM1 CEACAM5 CEBPD CELSR2 CEMIP CENPA CENPF CENPH CEP170B CEP20 CERT1 CGN CHCHD4 CHD9 CHEK1 CHMP2A CHMP2B CHMP5 CHP1 CHPT1 CHTOP CIB1 CIDEC CITED2 CKAP2 CKAP5 CKS1B CLDN2 CLDN4 CLDN7 CLIC1 CLIC3 CLINT1 CLIP1 CLSTN1 CLTB CLU CNIH3 CNN3 CNNM4 CNOT7 COL16A1 COL6A1 COMMD4 COPG1 COQ10B COQ8A CORO2A COX11 CPEB4 CPSF4 CPSF6 CPTP CREB3 CRIPTO CRK CRLS1 CSRP1 CTNND1 CTSD CTSZ CTTN CUEDC2 CWC27 CYB5B CYFIP2 CYP1B1 CYP4F12 CYP4F3 CYSTM1 DAPP1 DAZAP2 DBNL DDA1 DDX60L DEFB1 DEK DENND2D DEPDC1B DGAT1 DGKA DGKQ DHFR DHRS3 DHRS9 DIMT1 DKC1 DLG1 DLGAP5 DMAC1 DNAAF2 DNAJB12 DNAJB14 DNAJB2 DNAJB9 DNAJC19 DNAJC3 DNAJC5 DNM2 DOK4 DRG2 DTD1 DTX4 DTYMK DUSP12 DUSP3 DUSP4 DUSP5 DUSP8 DUT DVL1 EDAR EDEM3 EEF1B2 EEIG1 EFNA2 EFNA4 EFNB1 EHD1 EHD2 EHD4 EHMT2 EIF2AK3 EIF3E EIF3F EIF4EBP1 ELF3 ELF4 ELOVL1 ELOVL6 ELP5 EML2 EMP1 ENC1 ENY2 EPAS1 EPB41L1 EPB41L5 EPHA2 EPPK1 EPS8L1 ERBB2 ERBIN ESPL1 ESRP2 ETS2 EXOC3L4 EXOSC5 EXTL2 EZR FA2H FAM114A1 FAM216A FAM241A FAM43A FAM91A1 FBL FBLIM1 FBXL18 FBXO28 FBXO8 FFAR4 FGD2 FGD4 FKBP2 FKBP3 FLNB FMN1 FMNL3 FOS FOXM1 FOXO1 FOXRED2 FRMD3 FRMD8 FRS2 FUS FUT3 FXN FXYD3 GALE GAN GANAB GAR1 GAREM1 GCLM GDF11 GDPD3 GEMIN5 GFUS GGCT GGH GIPC1 GIPR GJB3 GJB5 GMDS GNA13 GNAI3 GNG12 GOLGA3 GOLGA5 GOLM1 GOLM2 GPC4 GPR37L1 GPRC5A GPRC5C GPT2 GPX1 GRAMD4 GRIN2D GSKIP GSN GTF3A GUCA2A GUCA2B GULP1 H2AC6 H2AX H2AZ1 H3-3A HADH HAPSTR1 HAUS1 HAUS5 HBP1 HCFC2 HDAC2 HDLBP HECTD3 HERC3 HERC4 HES4 HIGD1A HIRIP3 HJURP HLA-C HLA-E HMCN2 HMGB1 HMGB2 HMGB3 HMGN1 HMGN2 HMGN5 HMOX1 HNRNPA0 HNRNPA1 HNRNPA1L2 HNRNPC HNRNPD HNRNPH1 HNRNPLL HNRNPU HSPD1 HYAL1 HYCC2 HYOU1 IDH2 IDS IFIT3 IFNGR1 IFT25 IGSF9 IL17RB IL1R2 IL1RN IL22RA1 IL32 IL4R IL6ST ILF3 INAVA INF2 INO80 INO80D INPP5A IPO5 IPO9 IRF2BP1 IRF6 ISCU ISG15 ISG20 ITGA3 ITGAV ITGB1 ITGB4 ITPR2 ITSN2 JOSD1 JUNB JUND JUP KANK1 KCNK5 KCNK6 KCP KCTD1 KCTD9 KDELR2 KDELR3 KDM6B KHDRBS1 KHNYN KIAA0232 KIAA0513 KIF16B KIF18B KIF20A KIF22 KIF2C KIZ KLF13 KLF3 KLF4 KLF5 KLF6 KLHL30 KLK1 KLK10 KMT2C KRAS KRT13 KRT15 KRT17 KRT18 KRT19 KRT7 KRT8 KRT80 KRT86 LAD1 LAGE3 LAMB3 LARGE2 LARS1 LATS2 LBR LCN2 LDHB LDLR LFNG LGALS1 LGALS4 LGR4 LGR5 LIG1 LIG4 LIMA1 LIMD1 LIPA LIPH LLGL2 LMNA LMNB1 LMNB2 LMO4 LMTK1 LPAR5 LPCAT4 LPP LRP10 LRPPRC LRRC2 LRRC75A LRRC8A LSM5 LSM7 LSR LUZP1 LY6G6C LYPLAL1 LYSMD3 LYST MAD2L1 MAD2L2 MAFF MAFK MAL2 MALL MAN2B2 MAP2K3 MAP3K2 MAP3K20 MAPK6 MARVELD2 MATR3 MBD3 MCL1 MCM2 MCM3 MCOLN1 MEAF6 MEF2D MEST METAP2 METRNL METTL9 MEX3A MFSD1 MFSD6 MGAT5 MGLL MICAL1 MICAL2 MICALL2 MIDEAS MIDN MIER3 MIGA1 MIGA2 MIIP MIMS2 MINK1 MISP MLPH MMP15 MMP28 MND1 MNT MORC4 MOSPD2 MPRIP MPZL3 MROH6 MRPL11 MRPL16 MRPL45 MRPS26 MST1R MTA1 MTHFD1L MTM1 MTMR9 MTRF1L MTURN MTUS1 MUC12 MUC2 MUC20 MUC5AC MUC5B MVP MXD1 MYB MYC MYCL MYEOV MYL12B MYL6 MYO18A MYO1A MYO1C MYO1E MYOF MYORG MYRF MYRIP MZT2A N4BP1 NAA38 NANP NAP1L1 NAPRT NASP NCAPD2 NCKAP1 NCOA4 NDEL1 NDRG2 NDUFB11 NDUFS5 NECTIN2 NELFCD NEU1 NHERF1 NHSL3 NIBAN2 NIPAL3 NIPSNAP2 NMU NONO NOP56 NOTUM NPAS2 NPM1 NPM3 NQO1 NR1H2 NSMCE4A NSMF NT5E NUCLEOLIN NUDCD2 NUDT21 NUMB NUP107 NUP133 OARD1 OASL OCLN ODC1 OGDH OLA1 OPTN ORMDL2 OSBPL11 OVOL1 P4HB PAAF1 PABPC4 PABPN1 PAICS PALD1 PARD6B PARP1 PARP16 PARP4 PARP9 PARPBP PATZ1 PBK PCBP2 PCDH1 PCLAF PCMTD2 PCSK7 PCYT1A PDCD7 PDE4C PDGFA PDLIM7 PDPK1 PDXDC1 PDZD7 PELP1 PEMT PEX5 PFAS PHF19 PHGDH PHLDA2 PI3 PIAS1 PIAS2 PICALM PIEZO1 PIF1 PIK3R3 PIMREG PIP4K2C PKIB PKP3 PLAAT4 PLAC8 PLAUR PLCB2 PLCD3 PLCE1 PLCG1 PLCXD1 PLEC PLEKHA2 PLEKHA6 PLEKHA7 PLXNA2 PLXNA3 PLXNB2 PM20D2 PMEPA1 PNPLA1 PNPLA8 POC1A POLD4 POLR1D POLR2C POLR2H POMGNT1 PPARA PPIA PPIC PPM1H PPP1R13L PPP1R14B PPP1R15B PPP2R5B PRDM8 PRDX3 PRIM1 PRKAR2A PRKDC PRMT1 PROM2 PRPS2 PRR3 PRRC1 PRSS22 PRSS8 PRTFDC1 PSAT1 PSCA PSD3 PSEN1 PSMG1 PSORS1C1 PSPC1 PSRC1 PTBP2 PTCH1 PTK2B PTK6 PTMA PTPN13 PTPN2 PTPRF PTPRH PTTG1IP PVR PWP2 PXN QSOX1 QTRT1 RAB10 RAB11A RAB11FIP1 RAB11FIP5 RAB18 RAB1A RAB22A RAB25 RAB27B RAB4A RAB5B RAB6A RAB9A RABAC1 RACK1 RAD1 RAD21 RAD51C RAET1E RAI1 RALA RALB RAN RANBP1 RAP1GAP RAP2B RAPGEF1 RAPGEFL1 RARG RASSF10 RASSF6 RBBP7 RBM47 RBMX RCC2 RCCD1 RCN2 RELCH REPIN1 RER1 RETSAT RGMB RGP1 RHBDF1 RHNO1 RHOC RHPN2 RILP RIOK3 RIPK3 RIPK4 RNASEH2A RNASEH2B RNASEH2C RNASEL RNF103 RNF11 RNF187 RNF19A RNF24 RNF43 RNPEPL1 RPA1 RPH3AL RPIA RPL10A RPL13 RPL13A RPL14 RPL15 RPL21 RPL22 RPL23 RPL24 RPL3 RPL30 RPL32 RPL35 RPL35A RPL36 RPL38 RPL39 RPL4 RPL5 RPL6 RPL7 RPL9 RPLP0 RPLP1 RPS14 RPS15A RPS16 RPS19 RPS2 RPS20 RPS21 RPS23 RPS25 RPS3 RPS3A RPS4X RPS6 RPS6KA1 RPS6KA3 RPS6KA4 RPS7 RPS8 RPS9 RPSA RRAGC RRBP1 RRM1 RSAD2 RSL24D1 RSPH3 RTKN2 RTN4 RTRAF RUNX2 RUVBL2 RXRA S100A10 S100A11 S100A14 S100A16 S100A2 S100A4 S100A6 S100P SAAL1 SACK1E SACK1H SAMHD1 SAR1B SARAF SBF1 SCAMP2 SCP2 SCPEP1 SCYL1 SCYL2 SDC4 SDCBP2 SDHAF3 SEC23A SEC23IP SEC24A SEC24D SEC31A SEL1L SELENOH SELENON SEMA4B SERINC1 SERINC2 SERPINB5 SET SETMAR SF3A3 SF3B3 SFN SFPQ SFXN3 SFXN4 SGK2 SGPP1 SH2D3A SH3BGRL2 SH3BGRL3 SH3BP2 SH3D19 SH3KBP1 SH3RF1 SHC1 SHROOM3 SIDT1 SIRT2 SIRT7 SKA1 SKA2 SKA3 SKIL SLC12A2 SLC12A7 SLC16A1 SLC17A5 SLC18A2 SLC18B1 SLC19A1 SLC1A4 SLC25A22 SLC25A45 SLC25A6 SLC27A4 SLC2A6 SLC30A7 SLC33A1 SLC35A2 SLC39A10 SLC39A11 SLC39A8 SLC41A2 SLC43A1 SLC44A4 SLC45A3 SLC5A6 SLC61A1 SLC67A1 SLC67A2 SLC6A12 SLC6A6 SLC7A5 SLC9A1 SLC9D1 SLCO2B1 SLITRK6 SLPI SMARCA4 SMARCB1 SMARCC1 SMCR8 SMIM14 SMIM20 SMN1 SNAPC4 SNCG SNRNP200 SNRPA SNRPC SNRPD2 SNRPD3 SNRPE SNRPF SNX12 SNX19 SNX9 SOCS4 SORD SOWAHC SOX4 SOX9 SP5 SPAG9 SPATS2L SPC24 SPDEF SPIDR SPINT1 SPNS2 SPOUT1 SPSB2 SPTBN1 SPTSSB SQSTM1 SRMS SRP9 SSH3 SSRP1 ST3GAL4 ST6GALNAC4 STMN1 STOML2 STX12 STX5 STX7 STXBP6 STYK1 SUN1 SUSD6 SUV39H1 SYBU SYK SYNPO SYT12 SYTL4 TACC2 TAF13 TAF15 TANK TAOK3 TAP1 TBC1D2 TBCD TCEA1 TCF3 TCF7 TCP11L2 TDP1 TECPR1 TEP1 TESC TFAM TFF1 TFF2 TGIF1 THNSL1 THRAP3 THRB THYN1 TIA1 TICAM1 TICRR TIGD2 TIMCC TIMELESS TIMP1 TIMP2 TINAGL1 TJP1 TJP2 TLCD2 TM4SF1 TM4SF4 TM9SF2 TMA7 TMBIM1 TMC6 TMED10 TMED5 TMED7 TMED9 TMEM127 TMEM132A TMEM14B TMEM154 TMEM160 TMEM164 TMEM184A TMEM214 TMEM41B TMEM80 TMEM87B TMEM9B TMPO TMPRSS2 TMPRSS4 TMSB4X TNFAIP1 TNFAIP2 TNFRSF12A TNFRSF21 TNIP1 TNK2 TNKS2 TOB1 TOB2 TOLLIP TOM1L2 TOMM20 TOMM7 TOP1MT TOP2A TOR1AIP2 TP53INP2 TPCN1 TPMT TPP1 TPRG1L TRADD TRAF5 TRAK1 TRAM1 TRANK1 TRAPPC8 TRIAP1 TRIM36 TRIM59 TRIT1 TRMT1 TRNP1 TSEN15 TSFM TSKU TSLIG3B TSN TSPAN1 TSPAN3 TTC39A TUFM TUT7 TWF1 TXNDC12 TXNRD1 TYMS U2AF2 UACA UBE2Q2 UBE4A UBTF UGCG ULBP2 UNC13D UNC5B UNC93B1 UPK3B UPP1 UQCRH USP13 USP32 UTRN VASP VCL VILL VPS4B VSIR VWA7 WASF2 WASL WBP1L WDR1 WDR12 WDR44 WDR5 WIPF2 WIPI1 WRAP73 WWC1 WWOX XDH XRCC6 XRN1 YIPF5 YIPF6 YPEL1 YPEL2 YTHDF3 YWHAE YWHAZ ZBTB12 ZBTB7A ZBTB7B ZBTB7C ZCCHC14 ZDHHC5 ZFAND3 ZFP36 ZNF428 ZNF496 ZNF511 ZNF704 ZNF711 ZNF775 ZNFX1 ZNHIT3 ZNRF3 ZSWIM8
